Paper: PMC12695943
Source: Rummagene, which extracts columns of genes from supplementary tables. Genes are given as human symbols even where the study used another organism, and not in the table's order.

Column: 41598_2025_27560_MOESM2_ESM.docx-1-Gene
Genes (6): ACTB, BNIP3, G6PD, HK2, PKM, SLC2A1
